Paper: PMC13723716
Gene lists read by software from the paper's tables and supplementary files (Rummagene). Names were converted to human gene symbols, whatever the organism studied; row order is not kept.

Column: ADVS-9999-e78533-s003.docx-3-Gene_name
Genes (9): TGFBR2, RUNX1, FN1, COL1A1, PCNA, ACTA2, CDK2, GAPDH, TGFBR1
